Gene lists read by software from the paper's tables and supplementary files (Rummagene). Names were converted to human gene symbols, whatever the organism studied; row order is not kept.

Genes (32): MRC1, CCR5, IRF5, CSF1R, FCGR3B, CD8B, CD14, KRT20, CEACAM8, PTGS2, ARG1, IL2RA, OCA2, CD8A, NOS2, CD80, CD86, CD38, FUT4, CD7, CD1C, MS4A4A, CD68, ITGAM, KIR3DL1, FOXP3, CD19, XCL1, CCL2, CD4, CCR6, CCR8
Column: main.nxml--Gene_marker
Caption: of treg cells, macrophages, monocyte and dendritic cells were significantly associated with HSPB8 expression (**Table 1**)  The correlation between HSPB8 expression and immune cellsPCD19KRT20CD38CD4CCR6CD8ACD8BFOXP3IL2RACCR8CD68ITGAMNOS2IRF5PTGS2ARG1MRC1MS4A4ACCL2CD80CD86CCR5CD14FCGR3BCSF1RCD66bFUT4XCL1CD7KIR3DL1CD1CCD11c

Paper: PMC8904229
